Paper: PMC6581911
Source: Rummagene, which extracts columns of genes from supplementary tables. Genes are given as human symbols even where the study used another organism, and not in the table's order.

Column: 41467_2019_10585_MOESM13_ESM.xlsx-Human_CAPRI_peptides-Unnamed_1
Caption: also discovered hundreds of previously uncharacterised RBDs in Drosophila and human cells (Supplementary Data **10**)  Supplementary Data 10
Genes (525): FBLL1 PRPF38B CNOT1 TSNAX MYEF2 SLTM SRRM2 FASTKD2 MAGOHB ALKBH5 EDF1 DMD HNRNPH2 ATXN2 ELAVL4 ACTA1 PABPC3 SND1 RBM23 DHX36 PURB POLDIP3 TUBA1A NOVA2 MDGA1 MALSU1 RBM7 TACO1 SRSF2 MRPL34 SEMA3B CCDC9 PUM1 RPUSD3 MRPS2 BCDIN3D EIF3A RPL15 PURG PTCD2 LRPPRC RPS15 YBX1 RC3H1 MRPS18A HNRNPR PUM2 RPS24 RBM10 CPSF7 PPIA DDX18 AQR HNRNPCL2 LUC7L3 SON ALG13 FASTK CCAR2 ARF3 HNRNPL SLIRP RPS3 ELAVL2 NOP58 ATP5MF-PTCD1 LSM8 RBMXL3 PTDSS1 ACTG1 RPL4 GCN1 CPSF6 PCBP1 CSTF2T FYTTD1 API5 DHX29 RBM26 LSM4 TRA2A STAU2 FIP1L1 CELF2 CASC3 MSI1 BAP1 PTBP2 GIGYF2 SERBP1 SAP18 RBM3 KPNA2 POTEF RPS19 CPEB3 CNOT4 SF3B1 NUDT16L1 DAZAP1 RPS10-NUDT3 TUT4 MRPL37 SSBP1 SRSF12 IGF2BP1 APOBEC3G ADAR LARP4 DDX28 YLPM1 ZC3H7B SFPQ CAPRIN1 PABPC4 AGO2 MRPL27 FAM120C MTHFSD HNRNPCL1 SF1 FLACC1 FUBP3 PPIG EIF4B HNRNPK ILF3 PRKDC TNPO2 RPL18 MATR3 MRPL54 RBM19 DDX1 UPF1 EIF4H IGF2BP3 RNPS1 SCAF4 DHX15 USP10 SRSF1 SRSF9 HNRNPA0 ZC3H14 YTHDC1 CHERP DDX3Y POLRMT ACTB EIF4G2 LARP1 ZFP36L2 MRPS23 XRCC5 HNRNPA1L2 SREK1 YBX3 ANXA7 DDX39B HNRNPA1 WDR33 DKC1 MRPL13 LSM5 RPL7 HNRNPD PTRH1 MCAT HNRNPH3 THUMPD1 RBM15 EIF3CL EIF2S1 NPM1 RPS28 RBM12B PABPC1L2A IRS4 PTCD3 NUDT21 ASCC3 ZNFX1 EIF3C SRPK3 MBNL2 R3HDM2 LSM14B PNN MRPL15 SRSF4 G3BP2 FAM120A PATL1 PELO MTPAP RCOR2 AGO3 PRRC2A NUDT16 YTHDF1 CPSF4 ALYREF RPL3 RBFOX3 ANKRD17 PURA SNRPG RAVER1 MRPL17 RBM8A RBM4 FMR1 SAFB MRPS7 ZMAT5 NSUN2 ZCCHC8 NXF1 EEF2 RPS18 RALYL RPS13 LARP4B HNRNPDL HES7 VIRMA RSL1D1 RAMAC RBMXL2 EWSR1 SRPK1 RBFOX2 RPP25L PABPN1 ZNF326 ZC3HAV1 HNRNPUL1 EFTUD2 HNRNPF SRRT DHX30 RNF214 RBM39 PABPN1L ELAVL1 CPEB2 HNRNPU FXR2 ACIN1 TRMT10C ARF1 FXR1 YTHDC2 GRB2 DDX6 MRPS16 RBMS1 ESRP1 YBX2 RBMXL1 SPATS2L MPG MRPS18C TP53 RPL30 ATXN2L MRPS31 EIF3G RBM47 DDX5 U2AF2 PPIAL4A SNRNP70 PWP2 NCBP2 POTEJ EIF4A2 SF3B4 PPRC1 RBM14 RBM42 SRSF7 SF3B6 PA2G4 HNRNPH1 ANKHD1 POTEI CCDC124 DDX17 RBM6 NONO SAFB2 ZC3H7A SAMD4B DDX42 HELZ ILF2 PABPC1L EIF4G1 FUBP1 RPL13 RPL6 CCDC80 ANKLE1 NCOA5 TNPO3 DDX3X RALY G3BP1 R3HDM1 PTCD1 RC3H2 MEX3A MAGOH SCN11A MRPL39 CNBP CAGE1 XPO5 NUCLEOLIN CIRBP FNDC1 KHSRP RPS26 TUBA1B NKAP THRAP3 HERC5 RBPMS2 ACTC1 SSB MRPL28 SRSF8 UNK CSDE1 HNRNPA3 AKAP8L LIN28B ACTG2 RBPMS GRSF1 RPS27 POTEE KCNK1 LSM3 LSM6 MRPL10 AGO4 YTHDF3 RPS7 TARDBP MRPS26 RTCB RPS27L PPP1R10 POLR2B MRPS30 KRT9 NTPCR RBM22 TNPO1 RPS4X RPL5 KHDRBS1 TSN MRPS34 SRSF6 LARP1B HNRNPA2B1 DDX4 ZCCHC3 TIAL1 CHTOP RPS9 IGF2BP2 TRRAP DSP SRSF10 RBM4B TAF15 RBM24 PCBP2 RCC1L CELF1 RBM5 PSPC1 RPL18A NYNRIN DHX9 UPF2 PUF60 FUS HNRNPM RPL14 RBM15B ARVCF RPL34 PTBP1 HEATR6 PABPC4L SPATS2 ZFR XRN2 HNRNPAB SRRM1 DHX8 ABCF3 MRPS28 APOBEC3B CCDC74B CDKN2A MEX3D MEX3C RPL19 PEG10 HDLBP PABPC1 MRPS24 DDX21 RBMS3 C8orf82 STAU1 MBNL1 MRPS5 SYNCRIP RACK1 FAU ZC3H18 GSPT2 PRRC2C APOBEC3C RPF2 MRPL23 DROSHA ELAVL3 ZC3H11A MOV10 PPHLN1 RPS5 TUT7 MYBBP1A RPS11 OAT ERI3 DHX57 CCDC74A U2SURP U2AF1L4 TUBA1C METTL16 PCBP3 HNRNPLL ZNF598 PRPF8 PCBP4 PTBP3 RBMS2 SRPK2 SMG1 MRPL3 EIF3L RPL13A RPL23A RBM27 PARP12 PNPLA8 UBAP2L IPO5 LOC127814297 YTHDF2 XRCC6 RPS2 U2AF1 FBL ACTA2 AKAP8 SRSF5 TCOF1 TRA2B SEC61B RPL22 TIA1 PPIL4 NOP9 TRIM25 DDX50 AGO1 LSM14A CCDC88A FASTKD4 CPEB4 SPEN ESRP2 RBM25 CHD2 APOBEC3F HNRNPC RBFOX1 RPS14 RBMX PRR3 HNRNPUL2 CPEB1 RBM45 EIF4A3 CSTF2 NSUN5 LSM2 NOVA1 SCAF8 CAVIN1 ADAP2 EIF4A1 LSM1 RPS10 DDX39A RPSA MKRN2 MSI2 RPS15A STRBP SRSF3 RPL8 TSLIG3A

Column: 41467_2019_10585_MOESM13_ESM.xlsx-Human_CAPRI_peptides-Unnamed_2
Caption: also discovered hundreds of previously uncharacterised RBDs in Drosophila and human cells (Supplementary Data **10**)  Supplementary Data 10
Genes (529): MCAT LSM14A XPO5 POLR2B MRPS28 POTEI SYNCRIP FAM120A RBM27 RCC1L RBFOX2 LSM2 R3HDM2 TIAL1 AGO1 MRPL28 MRPS2 AQR SRSF4 ELAVL1 FUS RC3H1 HNRNPH2 RPS27L HNRNPCL3 OAT ZMAT5 SSB PABPC1L2A LSM4 RBM4B THRAP3 NOVA2 SFPQ STAU1 CCDC124 DDX39B SON YLPM1 MBNL2 RBM8A RPS19 RPL13A XRCC6 NUDT21 RPSA WDR33 DSP FUBP1 PUM2 MYBBP1A RBFOX1 ZC3HAV1 CAPRIN1 ASCC3 DDX39A GIGYF2 HNRNPA2B1 SRPK3 PURG ABCF3 SAFB2 LSM6 SF3B4 ATP5MF-PTCD1 BCDIN3D RPL5 LSM1 RC3H2 FXR2 MRPS16 RPS13 MOV10 SPATS2 RBM23 IRS4 U2AF1L4 CPEB1 ZC3H7A RBPMS2 SNRNP70 HES7 MRPS7 HNRNPH3 APOBEC3C AKAP8 PPIA ELAVL3 YTHDF2 EIF3L PABPN1 SMG1 EIF4B ZC3H11A SRSF8 RPS7 RPS11 RSL1D1 API5 ZC3H18 ZNF598 RBMX PUM1 DHX57 TRRAP CHD2 CHERP RBM47 CCAR2 RBM7 PABPN1L FIP1L1 TRMT10C NTPCR HDLBP RPL4 MRM1 CIRBP RPUSD3 CPEB2 FYTTD1 POTEE TNPO3 MRPL37 CDKN2A USP10 DDX28 NOVA1 SF3B6 MAGOH ZNFX1 LARP4B MRPS24 MRPS18C DHX8 PTBP1 SRPK2 HNRNPA1 PPP1R10 HNRNPM CPEB3 CPSF6 FNDC1 SLTM RPS26 RBM26 HNRNPU PA2G4 FASTKD4 SPEN MRPL15 FASTKD2 YTHDC2 PEG10 PRRC2C IPO5 METTL16 IGF2BP3 EIF3C RACK1 AGO2 CCDC80 TARDBP DDX18 CNOT4 MAGOHB RPS18 MDGA1 ESRP2 DDX5 DAZAP1 RPL23A RBM19 PTCD1 MRPL17 CSTF2T PCBP2 ILF3 TSNAX ELAVL2 RPL14 ACTA1 LUC7L3 ZFP36L2 STAU2 ARF3 U2AF2 SRSF2 PTBP2 RPS5 RPS4X TUT4 ANKRD17 NUDT16L1 IGF2BP1 MPG HNRNPCL2 YTHDF1 FBL MSI1 ACIN1 PPIL4 FLACC1 HNRNPC RBM45 RPL18 SRSF3 CNBP POLRMT RBM22 PURA RPS14 MRPS5 SCAF8 TUBA1C EIF4A1 HNRNPCL1 DDX1 EIF4A3 SREK1 KHDRBS1 RPF2 MRPS31 TUBA1B DDX6 NPM1 MRPL10 CHTOP ZNF326 MRPS18A HNRNPDL TIA1 CCDC74B CCDC9 LSM3 DHX29 YTHDF3 DDX3X RPL34 NCOA5 THUMPD1 LSM14B SLIRP PTCD3 PPHLN1 RPS3 PNPLA8 PELO ACTA2 DHX9 MRPS30 SNRPG SRSF6 TP53 LSM5 GCN1 RCOR2 PUF60 RPL3 APOBEC3B TSN TAF15 EIF2S1 RPL13 ZFR KHSRP DMD SEC61B HERC5 RPS15A MRPS26 GSPT2 AGO3 RBMS3 MEX3C RPL22 HNRNPA1L2 DHX15 RALYL CPSF4 SCAF4 MRPL3 CNOT1 HNRNPUL1 RAVER1 G3BP2 ATXN2 ALKBH5 ZC3H14 NXF1 RPS10-NUDT3 TCOF1 PTDSS1 SRSF12 SRSF9 DDX42 RPS24 PRPF38B MEX3D RPL6 U2AF1 TNPO1 SF1 PRPF8 VIRMA MALSU1 PRKDC DDX4 EDF1 PPIG RBMS1 TACO1 DDX50 SRRM1 PARP12 SERBP1 GRB2 PABPC1L KRT9 RBM24 MRPS34 DDX17 RPL15 EEF2 SRSF10 XRN2 RBM14 SSBP1 CAVIN1 YTHDC1 RAMAC EIF3G TRA2A RPL30 HEATR6 G3BP1 PTRH1 POTEJ YBX2 RPL7 C8orf82 POTEF RPS2 ACTG2 NKAP PPRC1 PCBP3 PATL1 SAMD4B SRSF7 CPSF7 PNN PSPC1 ANXA7 MRPL13 STRBP PURB RPL8 MTPAP ACTC1 HNRNPR ANKLE1 YBX1 FUBP3 EFTUD2 MYEF2 EIF4A2 HNRNPLL SPATS2L UNK YBX3 MRPS23 RALY SRSF1 FAM120C ARVCF MBNL1 ZCCHC3 KCNK1 RBM15B EIF4G2 SND1 RBM25 ACTB RPP25L DKC1 MRPL23 EIF3A CELF1 AKAP8L RTCB HNRNPH1 HNRNPK SEMA3B FXR1 BAP1 ANKHD1 NOP58 ZC3H7B RBFOX3 HNRNPF DDX3Y PABPC1 RBMS2 PCBP1 HNRNPAB UPF2 CASC3 RPS27 ADAR EIF4G1 NSUN5 RBM3 RBM39 ALG13 RBMXL1 POLDIP3 UBAP2L TSLIG3A TRA2B ADAP2 MKRN2 SRRT LARP4 NYNRIN ELAVL4 SAFB DROSHA EIF3CL EWSR1 MTHFSD SF3B1 PABPC4L HNRNPD RBM6 PRRC2A U2SURP RBPMS SRSF5 RBM15 MRPL54 PABPC3 ILF2 ZCCHC8 RBMXL2 NOP9 NCBP2 CSDE1 NUDT16 CCDC88A APOBEC3G RBM42 PRR3 TNPO2 HNRNPA3 RPL18A PPIAL4D PWP2 SAP18 PCBP4 TRIM25 ESRP1 PTBP3 CSTF2 RBM5 RPS28 RPL19 SCN11A TUT7 HNRNPA0 UPF1 LSM8 FAU RBM12B ATXN2L LARP1 ACTG1 PABPC4 FMR1 APOBEC3F ARF1 TUBA1A DISC1 MRPL39 MSI2 LRPPRC XRCC5 CPEB4 CELF2 CAGE1 NONO NUCLEOLIN AGO4 DDX21 IGF2BP2 CCDC74A HNRNPL EIF4H SRPK1 RPS10 HELZ RNPS1 FBLL1 MRPL27 LARP1B RBM4 ALYREF RPS15 RNF214 LIN28B R3HDM1 RBM10 PPIAL4A ERI3 DHX36 GRSF1 FASTK MT-CO3 RBMXL3 MEX3A DHX30 MRPL34 SRRM2 HNRNPUL2 PTCD2 RPS9 KPNA2 MATR3 NSUN2

Column: 41467_2019_10585_MOESM6_ESM.xlsx-ADJ-peptides-Unnamed_1
Caption: the ADJ-RBPome was highly enriched in RNA-associated GO molecular functions and biological processes (Fig. **3**)  Supplementary Data 3
Genes (522): ANKLE1 PABPC4L KPNA2 RNPS1 EIF4H POLR2B U2AF1L4 SNRNP70 ZFR RPUSD3 PPIA GCN1 IGF2BP1 TRRAP FBL PPIG PABPC1 RBM15 POLRMT FXR2 TNPO3 KHSRP MRPL28 MRPL37 U2AF2 ANKHD1 ACTA1 R3HDM1 XRCC6 LSM2 CAVIN1 LRPPRC HNRNPCL1 PARP12 RBM26 PABPC1L MEX3A MALSU1 SRSF8 SRSF2 TSNAX RPL14 EFTUD2 AKAP8L CAPRIN1 DDX1 CELF1 FAM120C NOVA2 SEMA3B SND1 ZC3H18 SLIRP POTEI PUF60 RBM4 PABPN1L API5 SRSF4 TRMT10C RPF2 RPL8 DDX28 YTHDF2 WDR33 EWSR1 PNN RBM14 HNRNPA3 POTEE MTHFSD HNRNPA2B1 TUBA1B UNK HELZ HEATR6 MRPL3 FASTKD4 FAU PRRC2A RPS10 HNRNPF RPL13A RC3H1 SMG1 HES7 RBM6 ZC3H11A PSPC1 ILF3 NTPCR EIF4A2 RBM7 ADAP2 PTBP3 PRPF38B ABCF3 RPS3 SNRPG XRCC5 C8orf82 SAP18 RBMS3 ANKRD17 TNPO1 BAP1 DSP CPSF6 SCAF8 SEC61B RBFOX2 RBPMS2 RBM42 HNRNPA1L2 PUM2 YTHDF3 MRPL34 NOP58 SRRT DAZAP1 RBM4B RPS27 CHD2 DHX29 RPL22 G3BP2 RBM3 FASTKD2 RPS18 SERBP1 DDX3X DDX4 MRPS28 RTCB DHX30 ALG13 RBMXL1 CCDC80 ACTA2 HNRNPA0 RPL15 PPP1R10 MCAT MRPS30 RBM8A MRPL10 EIF4B LARP1B ACTG2 SF3B6 TNPO2 DMD AGO2 RBM27 NPM1 RBFOX3 MRPL17 MRPS31 NCOA5 RBM47 RPS24 MBNL2 LSM14B HNRNPAB MTPAP HERC5 DROSHA YBX3 SRSF3 HNRNPUL2 DDX3Y SYNCRIP MRPL39 PNPLA8 HNRNPR ELAVL1 FUBP1 PCBP2 CIRBP MRPS34 RBM22 HNRNPK STAU2 MSI1 ZNF326 SRSF10 EIF2S1 RBMS2 EEF2 SRSF5 EIF3CL DDX5 FXR1 RPS7 NUCLEOLIN SF1 RBMXL3 DDX39A THRAP3 ANXA7 MRPL54 RPS26 PPHLN1 PCBP1 NSUN2 PTDSS1 RNF214 DHX15 FLACC1 G3BP1 SON PTBP2 LSM8 PATL1 HNRNPA1 LARP1 SRRM1 POTEF LSM14A GRB2 FASTK TUBA1C SPATS2L RBFOX1 CAGE1 MRPS7 FIP1L1 PRPF8 EIF3L ESRP1 CPEB2 TIA1 SCAF4 MBNL1 ZCCHC8 RPL7 RBM15B MEX3D RPS9 RPSA RBM12B CCDC88A DDX18 HNRNPL NSUN5 HNRNPC SF3B1 SRSF6 NOVA1 HNRNPH2 FBLL1 RPS15A LOC127814297 NXF1 TRA2B CHTOP FAM120A IGF2BP3 ADAR DDX6 EIF4A1 LSM4 CHERP TIAL1 CPEB3 DDX42 MRPL23 RPP25L RPL23A ZCCHC3 PTBP1 TRIM25 RC3H2 YTHDC1 RSL1D1 SRSF12 SPATS2 RBMS1 FYTTD1 TUT7 TUBA1A VIRMA MATR3 RPS28 METTL16 XPO5 HNRNPLL MRPL13 ZMAT5 HDLBP NUDT21 RBM5 EDF1 AKAP8 ELAVL2 ESRP2 MRPS23 NONO APOBEC3F U2AF1 ACTC1 ARF3 RPL4 RPL13 AGO4 SSBP1 YTHDC2 HNRNPH1 MRPL27 CDKN2A ATXN2L TSLIG3A TARDBP PPRC1 HNRNPCL2 RBM10 CELF2 FUS AGO1 CNOT1 ARVCF DHX9 SREK1 UBAP2L RBPMS PCBP3 PPIAL4A SAMD4B PTRH1 ZNF598 PUM1 RPS5 CCDC74B PABPC3 ZC3H7A TRA2A SRPK1 MRPS2 SFPQ RALYL PTCD2 NUDT16 MEX3C TSN TACO1 EIF4G2 YBX1 ILF2 EIF3G ZC3H14 SRSF7 RBM25 POLDIP3 APOBEC3B STAU1 DHX36 MRPS5 MRPS24 ELAVL3 FUBP3 ACTG1 PRKDC BCDIN3D ARF1 SRSF1 RBM45 HNRNPD KHDRBS1 PWP2 AGO3 MDGA1 THUMPD1 RCOR2 SF3B4 NCBP2 RPL30 MRPL15 TAF15 GIGYF2 RACK1 PEG10 RBM39 HNRNPU PPIL4 HNRNPDL SPEN RPL3 XRN2 SAFB2 ACIN1 PABPN1 ELAVL4 DHX57 MYEF2 RCC1L LARP4 ATP5MF-PTCD1 HNRNPH3 PABPC1L2A CCDC9 MRPS26 TUT4 YBX2 HNRNPM APOBEC3C STRBP RPS2 NUDT16L1 YTHDF1 PURB MKRN2 SRSF9 CASC3 ZNFX1 SRPK2 USP10 LUC7L3 MRPS18C MOV10 IRS4 ALKBH5 RPS19 R3HDM2 ACTB CPSF4 SRRM2 PABPC4 RBM23 PTCD3 DDX21 DHX8 CSTF2T ALYREF RALY UPF2 KCNK1 EIF4G1 CCDC124 RBMX MRPS18A LSM3 DDX50 PA2G4 PRRC2C RPL34 SSB PTCD1 RPS11 CPSF7 NKAP MAGOHB ATXN2 RBM19 CSDE1 RPL5 RPL19 LSM1 RPS27L MPG LSM5 CCDC74A RPL6 RPS13 ASCC3 RPL18 IPO5 EIF3C GRSF1 RBMXL2 NYNRIN YLPM1 APOBEC3G SCN11A EIF3A UPF1 SRPK3 ZC3HAV1 RAMAC FNDC1 ERI3 PURG DKC1 TCOF1 MRPS16 MSI2 RPS10-NUDT3 SLTM GSPT2 RPS4X LSM6 PRR3 ZC3H7B FMR1 OAT RPL18A HNRNPUL1 POTEJ MYBBP1A TP53 CPEB1 MAGOH CPEB4 U2SURP PELO DDX39B CSTF2 NOP9 CCAR2 RPS15 LIN28B CNOT4 SAFB DDX17 IGF2BP2 ZFP36L2 CNBP PCBP4 EIF4A3 AQR LARP4B RAVER1 PURA

Column: 41467_2019_10585_MOESM6_ESM.xlsx-ADJ-peptides-Unnamed_2
Caption: the ADJ-RBPome was highly enriched in RNA-associated GO molecular functions and biological processes (Fig. **3**)  Supplementary Data 3
Genes (526): ILF3 ANKLE1 RPS15A PPIAL4A TRA2A NOVA1 GRB2 SNRPG NTPCR SEC61B HELZ RBM22 RBM25 ASCC3 HNRNPCL2 CCDC9 NUDT16L1 ANXA7 TCOF1 SRSF2 OAT HNRNPH1 NPM1 ZCCHC3 RPS26 LSM14A FAU PTCD3 ZNF598 MYEF2 RBMS1 SRSF8 HNRNPAB RPL23A ZC3H11A SNRNP70 PRPF38B CHD2 RBFOX2 EIF3G SSBP1 RBM7 SSB HDLBP NSUN2 HNRNPA2B1 DHX15 TP53 PABPC4 RBMS3 NONO PUF60 SMG1 UBAP2L PABPC4L SRRM1 SF3B4 USP10 YBX1 HNRNPUL1 NOP58 HNRNPC RPL14 ESRP1 PURA TUBA1C LARP1B CCDC80 PUM1 CCDC88A ZC3HAV1 LARP4 RPS10 TNPO2 PPIG RBM15B MBNL1 ILF2 CCDC124 POLR2B PPIAL4D MRM1 ALYREF RBM10 TUBA1A TSNAX RPUSD3 NYNRIN DAZAP1 YTHDF2 RPS11 DDX17 LSM3 SRSF4 LSM5 PSPC1 CPEB3 EDF1 HNRNPR MRPL17 FAM120A TACO1 RBM8A DDX3X METTL16 EIF3L CAVIN1 SND1 RPL7 RPS27 ZC3H18 BAP1 RALY EIF3CL DDX28 ELAVL4 CNBP PURB SEMA3B FASTKD2 ATXN2 DDX1 CPEB2 RPL5 MRPS16 STRBP SRRT LSM14B MCAT TAF15 AKAP8 RPL3 PCBP1 HNRNPH2 SPATS2 HNRNPL APOBEC3C DHX8 MRPS30 XRN2 RPL30 KCNK1 ZNF326 GIGYF2 PRRC2A HNRNPM CSDE1 SYNCRIP RPL4 RBM19 RALYL RBPMS2 RBM23 KHDRBS1 ZFR RPS5 PNPLA8 EIF4A3 RPS24 ARVCF MALSU1 DHX36 ACTC1 RBM15 FBL RPS15 MRPS18A CELF1 DDX42 PRKDC RPL13 XRCC5 MRPL10 RPL18A SFPQ MEX3A MRPS5 TSLIG3A FXR2 NOVA2 IRS4 PTBP1 EIF4A1 RPL15 RPL6 TRRAP NUCLEOLIN MSI2 HNRNPA0 RC3H2 RPL18 DHX29 XRCC6 RPS18 RBPMS RC3H1 DDX21 SRSF9 RSL1D1 U2AF2 DDX5 LSM4 TRA2B SAFB MRPL28 ARF1 ESRP2 MBNL2 NSUN5 CAPRIN1 ARF3 PABPN1 CPSF6 EWSR1 NCBP2 FUS SCAF4 HNRNPD U2SURP CDKN2A POLDIP3 GCN1 ACTB SPEN YLPM1 RTCB AGO3 MRPL39 PABPC1L2A UPF1 LIN28B RBFOX3 PCBP2 CSTF2 RBMS2 TNPO3 AGO2 ZNFX1 MRPS23 IGF2BP2 MEX3D AKAP8L PABPC1 MRPS26 CELF2 MRPS18C APOBEC3F IGF2BP3 ZCCHC8 YBX3 FXR1 MTPAP DDX4 PTCD2 R3HDM2 ZFP36L2 ANKHD1 HNRNPA1L2 SON HERC5 R3HDM1 LUC7L3 SRPK1 TIA1 ELAVL3 FAM120C ACIN1 RPL34 PELO IPO5 YBX2 PPRC1 THUMPD1 DHX9 MAGOHB DDX18 PABPC3 RPL22 FMR1 G3BP1 RBM26 DDX6 SRSF12 RPSA VIRMA RNPS1 RAVER1 ADAR MRPL3 RBMX TIAL1 RBMXL3 HNRNPH3 YTHDC1 HNRNPA3 ACTG1 RPS4X SLIRP DROSHA TRMT10C G3BP2 AGO4 EIF4A2 CNOT1 DSP EIF3C SF1 STAU2 DDX39A GRSF1 CPEB1 ZC3H14 RPL8 LARP4B YTHDC2 RBM39 ALKBH5 EIF4H MYBBP1A FUBP1 PCBP4 RAMAC WDR33 FNDC1 ADAP2 EIF3A EIF2S1 CHTOP CPSF4 HNRNPK POTEF EIF4G2 STAU1 FBLL1 SCN11A RPS2 RBM45 RBM12B CIRBP MOV10 RBM3 RPS13 PWP2 PATL1 RACK1 RPF2 HNRNPA1 PNN PRPF8 ACTG2 CCDC74A CCDC74B CPEB4 MRPL37 LRPPRC TRIM25 PARP12 CASC3 SREK1 ABCF3 HNRNPCL3 TNPO1 ATXN2L FIP1L1 LSM6 PTBP2 EEF2 KHSRP THRAP3 ERI3 LSM2 SRRM2 RBM4 PPP1R10 DDX39B SRSF1 SERBP1 RPS3 TARDBP RBFOX1 RPL13A MPG XPO5 HNRNPLL DHX57 EIF4B RNF214 RPL19 RBM6 ZMAT5 DHX30 MT-CO3 MRPS7 PTDSS1 AQR LSM8 RBM47 PPIA IGF2BP1 ZC3H7A MKRN2 RBM4B MRPS31 RCC1L SRSF3 PPIL4 EIF4G1 RPS19 SRSF5 RBMXL2 NOP9 MATR3 PCBP3 SRSF10 BCDIN3D RPS10-NUDT3 POTEI TUBA1B HNRNPU TUT7 PURG LSM1 RBM27 ANKRD17 FASTK MRPS28 MRPS2 MRPL54 PA2G4 RPS9 SRSF7 FYTTD1 RPP25L SCAF8 POTEE RPS28 PABPN1L CNOT4 AGO1 SPATS2L PUM2 SRSF6 MRPL13 RBMXL1 API5 SF3B1 MAGOH MRPL34 ACTA2 SAP18 RBM42 POLRMT LARP1 ACTA1 CAGE1 RPS27L NKAP RBM14 ALG13 APOBEC3B MRPL15 MTHFSD CPSF7 PABPC1L GSPT2 SAFB2 DISC1 MSI1 FLACC1 PRRC2C YTHDF3 MRPS34 CHERP UPF2 RPS7 NXF1 RCOR2 MEX3C PPHLN1 DDX3Y DKC1 PTCD1 ELAVL1 HNRNPUL2 TSN PEG10 SLTM CSTF2T ATP5MF-PTCD1 FUBP3 C8orf82 DDX50 RBM5 YTHDF1 CCAR2 PTBP3 NCOA5 HEATR6 SF3B6 PTRH1 SAMD4B HES7 NUDT16 MRPL23 DMD APOBEC3G ELAVL2 MRPL27 U2AF1 POTEJ PRR3 HNRNPDL NUDT21 EFTUD2 MRPS24 FASTKD4 MDGA1 TUT4 HNRNPF KPNA2 U2AF1L4 SRPK2 ZC3H7B SRPK3 UNK HNRNPCL1

Column: 41467_2019_10585_MOESM15_ESM.xlsx-Drosophila_and_Human_orthologs-Unnamed_14
Caption: also contained novel domains in their human orthologs (Supplementary Fig. 14a and Supplementary Data **12**)  Supplementary Data 12
Genes (416): AGO3 LSM5 HNRNPLL RBM39 MCAT PELO PNN CSDE1 DDX17 PURB FMR1 MBNL1 RPL23A ZC3H14 NXF1 RBM22 RBM45 SRSF1 DAZAP1 CHD2 RPL6 RPL30 TIA1 EIF3CL SEC61B ABCF3 RPS18 RBM4 FBL CNOT1 MRPS2 TSN RBMXL3 RPS15A PRPF8 PCBP1 MRPL54 AGO1 YTHDF2 ZNF598 HNRNPL LSM14A RPL7 U2AF1L4 ZCCHC8 RPP25L EIF2S1 ACIN1 RPL19 SPEN PPIG HNRNPA1 ALYREF HNRNPA2B1 ELAVL1 XRCC6 EIF3C CPEB4 RSL1D1 EIF4H RPS28 SRSF2 DDX21 DDX3Y MYBBP1A RPL34 MALSU1 RBM19 MEX3D RPS26 SF3B6 LSM6 HNRNPF SRSF10 DDX1 SCN11A U2AF2 PTBP1 FASTKD2 TSNAX MTHFSD SRPK1 SFPQ UBAP2L THUMPD1 MRPL13 FBLL1 CASC3 RPL3 LUC7L3 SRPK2 DHX36 HNRNPUL1 RPS10 PCBP2 UNK NSUN5 OAT RPL13A MT-CO3 PCBP4 POLR2B MRPS7 SRRM1 MRPL37 PPIA SSB CSTF2T HDLBP RPL15 RBM5 NYNRIN API5 EIF4B MRPL39 RBPMS HNRNPK XPO5 RPL13 DHX29 NUDT21 ATXN2L SRSF5 RC3H1 MRPS28 SERBP1 RBM15B RPS19 MRPS5 SRSF9 MRPL17 ELAVL4 HELZ PRPF38B MRPS16 FXR1 CHERP RPL4 MRPS18A IRS4 SF1 RBMS3 RBM10 LIN28B RPL5 EDF1 UPF2 SAFB RAMAC DSP SMG1 ASCC3 RBM3 SRSF12 ZC3H18 MRPS31 HNRNPU DDX42 XRN2 RBM6 RC3H2 DDX5 PABPC4L MRPL28 SND1 RBM26 RPS7 KHSRP PUF60 LSM8 SSBP1 RPS4X LSM1 MRPS26 NTPCR ILF2 MRPL10 HNRNPA3 ELAVL3 RBMS1 YTHDF1 LARP1 MRPL27 YBX1 LRPPRC RBM12B NOP9 TSLIG3A FASTK POLRMT CNOT4 CAPRIN1 HNRNPH3 G3BP2 AGO2 EIF4G1 ANKHD1 SRRM2 SAMD4B AGO4 RPL8 RBM27 RPS5 PCBP3 IPO5 RPS24 SRSF4 R3HDM1 EIF3L UPF1 PUM2 SRSF3 RBMS2 DDX6 MTPAP PUM1 PSPC1 CSTF2 TNPO3 DDX3X PABPN1L TRMT10C PPIL4 RPL14 SON CCDC124 EFTUD2 YLPM1 PPP1R10 DHX57 HNRNPUL2 MRPL34 ADAR NCOA5 SRSF8 MRPL15 IGF2BP1 NCBP2 PTCD1 HNRNPDL KHDRBS1 NOVA2 TNPO1 MYEF2 ELAVL2 RPS2 MKRN2 ANXA7 MRPS18C NKAP NUCLEOLIN TIAL1 CPSF6 SAP18 GIGYF2 MSI2 SF3B1 HEATR6 NPM1 PATL1 RBM25 MAGOHB SREK1 PABPC4 ILF3 MRPS24 ZMAT5 SRPK3 RPS11 SLTM RBM42 NOVA1 SLIRP SYNCRIP RBMX ATXN2 MAGOH NSUN2 RPL18 FASTKD4 G3BP1 NONO TAF15 PABPC1 FUBP1 PTCD3 RACK1 EIF3A DHX15 RPL22 MSI1 TNPO2 DDX39A CHTOP MOV10 RCC1L SRSF6 IGF2BP2 HNRNPA0 PABPC1L HNRNPR HNRNPM DDX39B EIF4A3 GRB2 SNRPG EIF4G2 DROSHA RPF2 EIF4A2 PTBP2 SRRT PRR3 PURA RPSA LSM14B FIP1L1 HNRNPA1L2 GRSF1 NOP58 ZNFX1 MEX3A RPS3 SRSF7 PABPN1 LARP4 DHX9 RBM4B EIF4A1 VIRMA SNRNP70 SF3B4 YBX3 PTBP3 XRCC5 FUS HNRNPH2 U2AF1 DDX4 MRPL23 MRPS23 PA2G4 HNRNPAB WDR33 PRRC2A FUBP3 DDX18 FXR2 STRBP ANKRD17 R3HDM2 SCAF4 GSPT2 RPS13 YBX2 MRPS30 DKC1 PURG RBM7 LSM2 LSM3 SCAF8 RBMXL1 RPL18A USP10 KPNA2 EEF2 SAFB2 IGF2BP3 RBMXL2 CPSF4 HNRNPD EWSR1 PPRC1 DHX8 MRPL3 RBM23 YTHDF3 YTHDC1 DDX28 RPS10-NUDT3 RNPS1 STAU2 GCN1 MEX3C ARVCF CNBP EIF3G TACO1 CPSF7 RPS15 LARP4B ATP5MF-PTCD1 TUT4 MRPS34 YTHDC2 LARP1B RPS9 FAU U2SURP TRA2B POLDIP3 RBM47 PABPC3 STAU1 LSM4 RBM15 HNRNPH1 TARDBP RBM14 AQR ZFR ZFP36L2 TRA2A RBM8A RTCB

Column: 41467_2019_10585_MOESM12_ESM.xlsx-Panhale_Supplementary_data_9-Unnamed_1
Caption: XL-peptide analysis uncovered hundreds of high-confidence RBDs in both Drosophila and humans (Supplementary Data 6–**9**)  Supplementary Data 9
Genes (131): KHSRP ILF2 HNRNPH1 RBM15 DDX5 PSPC1 HNRNPR FUBP3 RBM23 R3HDM2 HNRNPCL1 ELAVL2 TIA1 HNRNPA0 MYEF2 PABPC1 PUM1 RBM14 RBM4 RPS7 MSI2 FUS LRPPRC RBMX IGF2BP2 EIF4H RPS24 PCBP3 YBX3 HNRNPM YBX2 RPS2 U2AF2 RAVER1 HNRNPA3 G3BP1 PUF60 HNRNPCL4 RPL8 RBM39 CNBP RBM42 EIF4B SRSF5 PABPC4 NONO RPS5 CELF2 RBMXL3 CSTF2T LIN28B PRKDC RALYL RBM38 SF3B4 PA2G4 RPL14 SRSF7 EIF3G DAZAP1 TIAL1 PTBP1 ELAVL4 DHX9 DDX6 IGF2BP3 MATR3 RALY ZC3HAV1 RBM3 RBM24 CSTF2 HNRNPD RBM15B HNRNPA2B1 SRSF6 GRSF1 SND1 MTHFSD ALYREF DDX3X CIRBP NUCLEOLIN R3HDM1 HNRNPA1 RPS26 SLIRP SYNCRIP PPIL4 ZCCHC3 SPEN RBM14-RBM4 IGF2BP1 MBNL1 SRSF1 SRSF3 RPS14 HNRNPH3 LARP1 SRSF4 RPS3 PCBP2 KRT9 TARDBP LARP1B HNRNPDL HNRNPH2 DHX30 HNRNPC SRSF10 FAU PABPC1L2A CELF1 RPS15 PTBP3 CSDE1 RBMXL2 YBX1 HNRNPAB SRSF9 PUM2 RBM47 SFPQ HNRNPL SERBP1 RBM10 ELAVL1 HNRNPK RBMS1 SRSF2 HNRNPF

Column: 41467_2019_10585_MOESM12_ESM.xlsx-Panhale_Supplementary_data_9-Unnamed_2
Caption: XL-peptide analysis uncovered hundreds of high-confidence RBDs in both Drosophila and humans (Supplementary Data 6–**9**)  Supplementary Data 9
Genes (132): TIAL1 RAVER1 HNRNPA3 RBM15B MATR3 SRSF1 RBM39 PABPC1 PUF60 DDX5 SND1 DDX6 RBMXL3 FUS FAU PA2G4 ELAVL1 ILF2 IGF2BP3 SF3B4 LIN28B SRSF6 IGF2BP1 R3HDM1 LARP1B RPS3 ELAVL4 MSI2 RPS5 G3BP1 HNRNPH2 YBX2 R3HDM2 FUBP3 HNRNPCL1 RPS7 RBM23 MBNL1 EIF3G CELF2 RBMX HNRNPCL3 PPIL4 HNRNPM KRT9 YBX1 IGF2BP2 HNRNPC HNRNPH3 HNRNPA2B1 RBM15 GRSF1 RBM3 HNRNPAB RALYL HNRNPCL4 DHX9 DDX3X RPS24 TARDBP PUM1 ZC3HAV1 CSDE1 ELAVL2 HNRNPA1 RBM24 RALY SRSF7 HNRNPL MYEF2 HNRNPK HNRNPF HNRNPD SRSF4 PCBP3 RBMS1 PTBP3 SRSF9 PSPC1 RBM42 MTHFSD RPL14 RBM4 SFPQ TIA1 PCBP2 ZCCHC3 SPEN NONO EIF4H HNRNPH1 RPL8 RBM47 PTBP1 RPS2 U2AF2 SRSF2 CIRBP SLIRP CNBP YBX3 EIF4B HNRNPA0 LARP1 PABPC1L2A NUCLEOLIN PABPC4 CSTF2 ALYREF SRSF3 SERBP1 RPS26 DAZAP1 HNRNPDL LRPPRC SRSF10 DHX30 RBM10 RBM38 RBM14 RBMXL2 PUM2 SRSF5 RPS15 CSTF2T HNRNPR RBM14-RBM4 RPS14 KHSRP CELF1 PRKDC SYNCRIP
